Paper: PMC6330278
Gene lists read by software from the paper's tables and supplementary files (Rummagene). Names were converted to human gene symbols, whatever the organism studied; row order is not kept.

Column: fgene-09-00653.nxml--Gene
Caption: alpha (0.05). After the Benjamini and Hochberg procedure (Benjamini and Hochberg, 1995), we found **2**  Additional gene under Benjamini and Hochberg procedurePHACTR1PTPMT1MTCH2C1QTNF4FAM180BDMWDELLZNF740NYAP1SDAD1MTSS1LPHKBSLC39A13CD33AP2A2ZYXZNF232DLSTTBC1D7TMCO6CELMYBPC3LRRC25KIR3DX1SIX5HBEGFNUP88FAM105BARL6IP4Gene
Genes (28): AP2A2, ARL6IP4, C1QTNF4, CD33, CEL, DLST, DMWD, ELL, FAM180B, HBEGF, LRRC25, MTCH2, MTSS2, MYBPC3, NUP88, NYAP1, OTULIN, PHACTR1, PHKB, PTPMT1, SDAD1, SIX5, SLC39A13, TBC1D7, TMCO6, ZNF232, ZNF740, ZYX
